Paper: PMC10867104
Gene lists read by software from the paper's tables and supplementary files (Rummagene). Names were converted to human gene symbols, whatever the organism studied; row order is not kept.

Column: fpsyt-15-1341735.nxml-Table_1-Human_PSRG
Genes (14): RGS6 CNR1 SLC35D1 TBX20 CPLX1 GALNT10 PDE4B PDPK1 DCC IGSF9B LHX6 GRIA1 RBFOX1 GRM5

Column: Table_1.xls-Suicide_Risk_Genes-Unnamed_2
Genes (79): NALF1 MARCHF1 CACNA2D4 ABI3BP ADAMTS14 STK3 CTNNA3 BACE1 SCARA5 BMAL2 FAM110C MRPL45 INPP1 COL6A6 LUZP2 KCNMB2 RGS6 NREP MYBPC1 GRIN2B EBF4 LRRTM4 TSPAN6 SLC4A4 GSK3B UBE2H NAV2 PRDM16 RAB36 RERE CACNA1C SPINK13 DGKA RPE IGSF9B DLG2 GNAL SHISA6 RBFOX1 STK33 CPLX1 NHS HIPK2 PCSK5 SMAD3 GNAS ING5 RETREG1 SPAG17 NTRK2 TMEM132C PRSS3 STK32B TBL1XR1 CDC34 MYO7B ASB10 DCC PDPK1 DENND11 SH3YL1 GRM5 ZCCHC2 IMPA2 CADM2 CAPN13 RGS10 ACP1 RNASEH2B CKB DPP10 ST14 GDA TBX20 GXYLT1 LRRIQ3 TMPRSS11F ALKAL2 CACNA1D

Column: Table_1.xls-Human_Phenotypes_Ensembl_org-Human_Gene
Genes (99): CTNNA3 CKB DENND11 CAPN13 HIPK2 DPP10 TRDN GALNT10 GRM5 LRRTM4 CARMIL3 RGS10 PRSS3 DLG2 GNAL ANXA2 PDPK1 UBE2H GXYLT1 HIPK3 KCNMB2 TSPAN18 CD82 PCSK5 TBL1XR1 DGKA GNAS SH3YL1 SCARA5 FOXB1 RAB36 TMPRSS11F ASB10 STK32B GRIA1 STK33 NAV2 RETREG1 IGSF9B MYO7B IMPA2 ZCCHC2 CACNB2 EBF4 FAM110C NTRK2 ITIH3 CADM2 INSL5 STK3 NALF1 ARNT2 TMEM132C ING5 ALKAL2 GRIN2B RERE MYBPC1 BACE1 LUZP2 GDA RBFOX1 IAPP MRPL45 BMAL2 ACP1 COL6A6 ADAMTS14 SPAG17 CACNA2D4 TSPAN6 INPP1 LRRIQ3 SLC4A4 NHS RGS6 ITIH4 ABI3BP CACNA1C GSK3B NREP SHISA6 NKAIN2 ST14 SPINK13 RPE DCC LHX6 ARFGEF2 CDC34 PRDM16 RNASEH2B TBX20 ALX4 CACNA1D SMAD3 LARP1 KIAA1549L MARCHF1
